Source: Rummagene, which extracts columns of genes from supplementary tables. Genes are given as human symbols even where the study used another organism, and not in the table's order.

Genes (12): ACE, ATP4A, ESR1, GRIN2A, GRIN2B, HMGCR, PDCD1, PLA2G2A, PPARG, SLC5A2, SLC6A4, TNF
Column: v1.xml-Table_1-Unnamed_0

Genes (16): ACE, ATP4A, CACNB2, ESR1, GRIN2A, GRIN2B, HMGCR, PCSK9, PDCD1, PLA2G2A, PPARG, PTGER2, SLC5A2, SLC6A4, TBXA2R, TNF
Column: v1.xml-Table_2-Gene

Paper: PMC7398579
